Gene lists read by software from the paper's tables and supplementary files (Rummagene). Names were converted to human gene symbols, whatever the organism studied; row order is not kept.

Genes (33): TRMT11, QTRT2, METTL6, GTPBP3, RPUSD4, TRIT1, CDK5RAP1, TRMT2B, TRMT61A, METTL8, METTL2B, OSGEPL1, YRDC, TRMT112, PUS1, NSUN3, DUS2, TRMT5, TRMT10C, MRM3, TFB1M, MTO1, RPUSD3, METTL2A, TRMT61B, METTL15, MRM1, NSUN2, NSUN4, TRMT6, TRMT1, MRM2, TRUB2
Column: 41598_2024_63592_MOESM12_ESM.xlsx-Table_S1-Gene

Genes (1474): PRR3, GART, OSTC, SEC61A2, RWDD2B, THRAP3, MIS18A, RTCA, EPS15, COMMD3, MTRFR, UIMC1, CEP57L1, PPP1CB, KLC4, CEP68, SNX19, ADAT1, TAF8, CNOT9, MRPL9, COPS7B, HIPK3, METTL2A, GFUS, STOML2, DLAT, ZNF692, UTP18, ZNF117, NT5C3B, MLX, CRCP, ACTR1B, PET117, FMR1, RAD23A, NUDT2, DMAC2L, WBP4, TTC39C, RANGRF, LBR, AP1G1, NVL, LZIC, GLTP, UBAC2, APOOL, DDX6, SIKE1, ZNF626, MRFAP1L1, MTFR1L, GPATCH4, CPSF7, NICN1, PDCD4, MTCL2, KNSTRN, BIRC2, DGCR8, CYP20A1, UBXN1, LRRC57, SKA2, UQCC4, RCOR3, PPIL3, PRR11, METTL25B, CETN3, RAP2B, MRPS12, CASP2, CNIH4, CFDP1, C17orf75, EMC8, GTF2F1, MNAT1, UNC45A, ANKZF1, TMEM106B, SLC25A32, SH3KBP1, KLHDC4, MIMS1, ZNF397, EXOC3, NUB1, PMF1, LSM6, UCHL5, TTF1, COMMD5, PSMG2, GMPS, LTA4H, EMC7, AP4S1, FKBP14, PARL, ORAI2, NUDT21, STEEP1, CCDC117, NT5C, MTMR2, MRPL4, CNTLN, GRWD1, NDUFS7, RPF2, COX7A2L, SFXN1, MAPDA, ACOT8, WIPF1, TRPT1, CCNDBP1, SLC75A1, RPRD1A, DDX49, TAF2, ZFP90, PRMT7, PYCR2, RBM10, WDR75, FEM1B, PIN1, TMEM39B, CREBZF, ARHGEF9, MEF2D, SNIP1, DPY19L4, FBXL12, OPA3, PGAM5, CAMLG, NKAPD1, ALKBH7, ARMCX4, RABEPK, ENTPD4, PRKCSH, NOB1, POLRMT, MOB4, LRRC37B, UHRF1, RRP15, PRMT1, DUSP11, SNRPD3, PCNX4, NUDT5, ZNF32, H2AC25, CCNK, WDR74, IMMP2L, ZNG1A, EFCAB14, MAML2, HAUS3, CHP1, LRIG2, DCTPP1, SDE2, KPNA5, ITCH, SPCS3, IRAK4, TM2D1, ZNF33A, TCAIM, CHST9, STARD3, TOMM20, FAM174C, RPRM, MIX23, EXOSC2, CCDC107, PGS1, DNAAF10, TIPRL, LETM1, NSA2, ZNF629, SLC38A10, ZNHIT3, PPM1G, FBXO5, CDV3, RECQL, ZC3H4, RNF168, PNPT1, BRD9, TPMT, HMG20B, CSTF1, C1orf56, EZH2, CTU2, PCDHB9, MSRB1, SNUPN, NDUFV3, COX18, BSDC1, GPKOW, DNAL1, CHCHD5, DECR2, LSG1, NDUFAF5, GTF3C2, LYRM1, GSK3B, DHX15, GUF1, RAB2B, GOSR1, NEIL2, RAP1GDS1, UNC50, MPG, EPS15L1, TRAPPC13, SNRPA, GEMIN6, MRPL45, TCEA1, TULP4, VPS33A, SRSF4, YBEY, GPSM1, LYSET, MTPAP, POLG2, SNRNP35, IPO8, GINM1, PRELID1, AGPAT1, NAA10, ZBTB8A, CEP78, DHTKD1, S100PBP, MINPP1, SDHAF1, BCL10, VPS51, CCSAP, SMARCB1, EIF4B, ZCCHC9, SNAP29, MRPS34, UTP11, INTS13, AIDA, PIAS4, PATL1, ILDR2, RTF2, POLR3E, TP53, STX2, DECR1, SCRN2, TMEM230, FUZ, FIP1L1, CLTA, MFN1, POLR2M, HNRNPU, PGGT1B, SRGAP2C, SPDL1, ZMAT5, UBE2F, UTP3, C9orf78, XRCC1, POLR2C, WDR12, OCIAD1, COA1, ZNF160, ARRB2, MED1, AP3B1, METTL2B, DPP9, MRI1, ADAM10, PM20D2, AIF1L, CREBRF, FAM228B, PSMD14, TMEM138, CHCHD6, SORBS3, PSMB7, TSR2, LRTOMT, MTRES1, COQ4, FCF1, TMEM100, MRPL30, PINX1, DCPS, NOL9, GK5, MTX2, LEO1, AGO3, CDK5RAP2, TMEM35A, EIF3F, SCAI, TRMT13, TXNDC9, WDR43, LIAS, VGLL4, MSL3, SH3RF1, NPEPL1, RBM28, SHLD2, EYA3, EIF5A, CDIP1, ZNF506, MED30, MRPS5, LMBR1L, SF3B4, MBOAT2, CPSF1, ST7L, MPC1, STK4, RPP14, CPXM1, DHODH, RNF2, CIRSR, SRSF6, SETBP1, SCAMP2, APIP, WRAP73, VHL, BBIP1, ZNF333, DHX40, HIGD2A, SOCS4, ZNF664, RP9, PTCD1, NUDT9, NAA16, USE1, XPO7, MRPL48, BABAM1, POGLUT1, C1orf50, CIAO2B, ZDHHC20, TIMM17B, GABPA, IMPDH1, PGLS, SIPA1L3, C1D, LUC7L, SSR2, EIF2A, CD320, PIGX, NELFE, NTMT1, GRPEL1, COX15, METTL16, PAIP1, ANGPTL2, TMEM128, PSMB5, ASIC1, UGGT1, TMEFF2, PLEKHJ1, HECTD4, DERL2, CHTOP, RTRAF, RRS1, CIBAR1, ATAD1, MRPL39, SDHC, BEND5, CYB5D2, PSME3IP1, MSH2, TMEM255A, IFT52, SLX9, SZRD1, TIMM10B, UBQLN4, MED11, PSMD5, ODF2L, BLTP2, PEX13, SPAST, NPPA, EMC2, ZBTB33, PHRF1, TNPO2, TAF1C, NOL11, GTPBP3, TMA16, NSUN6, CCDC137, CMBL, ANP32B, FAIM, ZNG1B, NAT9, URM1, XPNPEP3, TIA1, EIF4E2, SLC35F6, PSMA5, TDRD3, ZSWIM8, FAM168A, TXNDC15, CCS, EP300, EMC1, TNIP1, SLC35E2B, PRPF18, MTIF2, DPYSL4, ARFGAP1, ZNF277, SLU7, POFUT2, SUCLG1, PAXBP1, BNIP1, THAP7, NOAZFP, ZMAT2, NDUFS4, RABGGTB, NELFA, USP5, LSM14A, COA6, FAM222B, QTMAN, RC3H2, ZC3H7B, PCID2, PRPSAP2, PQBP1, SLC52A2, NPTN, SPOUT1, LRCH3, SCHIP1, CTSC, ATP1A3, AFMID, ZNF429, GSR, UGT8, TAF3, ORC6, PPWD1, RNF121, ZKSCAN8, H1-0, CHMP3, TIMM50, CSNK2A1, PPP6C, DENND6A, FBXO25, RAB14, MCEE, ARMCX2, DHRSX, RPP25L, TSPAN14, ZNF384, CD2BP2, MCFD2, GPANK1, DOLPP1, PPIH, ALG5, GPR161, NTAQ1, SPSB4, UTP6, OSBPL2, CCDC28B, DEDD, RMND5B, PRPF38A, SWI5, CCNB1IP1, WDR54, TBC1D14, PDCD11, TLE3, MBD1, ZNF7, F2R, TRIM16, MVB12B, SGSM3, C9orf85, TEX10, PDCD5, SMIM14, FRMD8, C18orf21, LTBP4, NSMCE2, KAT5, AATF, NDUFV1, ZNF146, RIT1, MOB1A, MPHOSPH10, NAA20, ASIC4, EXOC6B, TARDBP, JAM2, DNAJC11, FAM219B, SURF6, ATG12, CPSF3, HIRIP3, ELF2, C1orf35, TECPR1, UBE2B, OTUD6B, INSIG2, ZNF566, CAPZA1, RBMXL1, STAG2, MGME1, ARPC4, APH1A, THAP5, CSK, YJU2, EMD, VPS4B, RAD21, DDX1, APRT, FBL, MLLT6, ARL5B, SFT2D2, GDI2, GTPBP4, ARL14EP, MRPL44, ACTB, MRTO4, THOC3, AIP, ZNF254, CDKN1B, CTTN, CAMK1D, BFAR, MCTS1, MSRA, DYNC1LI1, NUP155, RABL2B, FBLIM1, GRHPR, NUDT11, ING5, DHX8, GAREM2, RAMAC, PIANP, PLGRKT, CHRM3, SLC25A17, PLEKHA2, KDM5C, NFX1, ATPAF2, AP3S2, TXNDC16, ADISSP, CDC42SE1, ELOF1, ELP3, ZSCAN29, ZNF512, EIF2S3, ERCC6L2, CEP20, SNRPN, ZNF286A, PABPC1, SIRT6, ZNF426, SF3A1, RBMX, NME2, RNASEK, PHF5A, PUS3, TTC32, MRPL1, DPH5, TRAPPC6A, PAFAH1B2, PNPO, CFLAR, EEF1E1, CAPZB, IFT27, TMEM243, CDC23, TSLIG3A, NDE1, USB1, HDAC8, VMA21, XIAP, DHX33, MRPS23, KATNBL1, HEPN1, TRIM26, DISC1, CORO7, UBE2W, DESI1, NCK1, CLNS1A, TBCCD1, NIT1, STX4, KCTD20, TRAF7, ARMCX3, C8orf76, TENT2, ZNF557, GMFB, ZCCHC7, DIS3L, CHIC2, DHPS, ACOX1, PPP3CA, COA4, STX18, DIMT1, ELK4, DNAJC17, IDH3B, ECSIT, TMUB2, MED22, ZNF771, OXCT1, TOR1AIP2, WDR83, KARS1, SMU1, LRRC47, ANTXR1, CCDC97, MRPS31, MTREX, EIF3G, XPC, ZNF529, CES2, MPDU1, DDX52, PAN3, PPP5C, POLR1H, SCRN3, ZNF181, GPBP1L1, WHR1, CPT1A, STAM, NTHL1, IPO7, TMX3, TPRKB, BRCA1, ZNF43, STRIP1, GPHRA, GPN2, ZEB1, RAB5C, AKAP10, TRMT10B, FOXK1, RPUSD1, CBR4, MRPL10, RNF44, KDM2B, CUEDC2, GPATCH11, SAMTOR, PDCL, FAM219A, GTF2F2, HSDL1, UBAP2L, RWDD4, R3HDM2, AAR2, FAM13B, EID2B, INTS14, MSANTD4, VRK1, ZFP14, SYAP1, DPP3, SMIM8, UQCC6, TP53INP1, DCAF12, GAR1, XTBD1, PLA2G12A, METTL21A, SYF2, HNRNPUL1, MRPL12, IKBIP, DESI2, CTBP2, STAM2, RHNO1, LSM12, DTD2, ZNG1E, PTBP2, BLOC1S6, C22orf39, ZNF451, CIAO2A, GNE, CINP, RNF146, ZNF37A, LCMT1, WDR45B, RANGAP1, ZNF430, SGO1, TMEM126B, TRAPPC4, MRNIP, EXOSC5, BPNT1, PRPF4, FAHD2A, MRPL46, PHB2, KLHL23, NELFCD, EIF3D, RUSF1, ACTR2, RAB11A, KLHL22, PSPC1, SPC25, YIPF4, MAD2L2, CEP41, GGA1, CCDC43, GTF3C6, ZNF793, ZNF260, TMEM33, TATDN3, ADAM17, SF3A2, HSPA14, VPS26C, ADD2, IARS2, NUP62, KRI1, POLR3F, M6PR, LCORL, ERGIC1, CRNKL1, PDAP1, PHF6, DYNLRB1, SRRT, ZNRD2, ACP1, LNPK, PEMT, FSD1, MTX1, ELP5, GNPNAT1, DVL2, MAK16, TMEM209, MTX3, QRSL1, NRBF2, DCAKD, DDX19B, ZNF22, HMBS, WDR70, NOC4L, ZNF26, CRIPT, ZNF528, MPST, MOSPD3, ZNF883, NUP43, ADSL, RPP21, ERCC1, NOPCHAP1, MRPS2, PRPS1, IFT80, LIMD2, AP5Z1, ZSWIM7, UBE2K, GPN1, MED27, SF3B2, C5orf24, PIH1D1, CEP44, TRIM23, VCF2, LTO1, RBM17, LYRM4, NXT1, CCP110, FH, SLC26A11, DFFA, NMT2, TRA2A, BRCC3, METTL23, PIP5K1A, SLC31A1, SDR39U1, GNAI1, SMIM7, GTPBP1, VARS2, CLEC2D, FAM20B, ASH2L, PAXX, UXT, TSTD2, ZNF562, RPRD1B, MRPS27, STX8, TSPAN17, SEC22B, NOP58, TNIP2, BRD3, SETD4, MIIP, HNRNPH2, MAPK7, RAB11B, TEX30, LAS1L, DTD1, DNPH1, SUGP1, METTL26, TIAL1, LDLRAD4, ARL6IP6, LRPPRC, CDC26, IFT46, EPB41, CACUL1, SLC25A46, EMC4, MSL2, PEF1, ANP32A, USP3, C2orf69, GARRE1, KAT8, VANGL2, TLCD5, DDX19A, BLMH, ITPA, FRG1, TAX1BP3, MRPL49, MRPL37, KIF18B, FLCN, POLR3GL, SUCO, SUPT20H, PTPRK, SFXN4, MRPS26, MUS81, FPGS, EIF4A1, DCAF16, RBBP5, SCP2, EEF1D, RUNDC1, SLC35E3, LASP1, RNF7, TMEM126A, ZNF253, PTBP3, METTL6, GLOD4, PIGQ, TRMT10C, HAUS2, BIVM, APMAP, OGFOD3, TTC9C, C18orf32, PCDH10, RPL7L1, SRSF12, NDUFA11, SCYL1, HYCC2, ZNF121, SENP2, MTA2, RNF130, POLR3D, CCDC174, PEDS1, NOA1, VPS28, EIF1AD, GID8, DDX54, STAMBP, ZC3H18, ZNF511, HIKESHI, BAG4, ENSA, GATAD2B, TBC1D24, CKAP2, SSRP1, KRABD4, B4GALT3, DAP3, CCDC6, ATRAID, AP5M1, ORMDL3, INTS11, RNF214, NUBPL, UBE2V1, INIP, DCAF7, PSMC6, DENND10, PDCL3, MCRIP1, ISY1, DENR, PSMG1, CISD3, SGTB, ZNF622, GATD3, SETDB1, BCL2L13, EIF4E, STK38L, TAF6, INKA2, TBC1D17, MAT2B, SPATC1L, SHISA9, GTF3C5, WDR55, RBMX2, PCMTD1, PROX1, AAMDC, SNRPA1, RNF166, RAD51C, U2AF1L4, CDC123, NUTF2, ZNF322, AHCY, DDX51, ZNF785, GTF3C3, XAB2, D2HGDH, TXNL1, SLC12A2, KLHL13, MRPL24, IL10RB, AIFM1, CMSS1, TCHP, RBBP9, PTRH2, BCS1L, PAICS, ARMC1, SENP7, HDAC1, FBXO44, ANAPC15, ASB3, EMC3, RNF167, PPID, TRNT1, DDX39B, STRN3, ZCCHC10, GDPD1, DCUN1D1, RFT1, CDC42, MAPK6, CCNC, SRP72, MRPL35, XRCC2, HSCB, DDX27, C3orf62, LRRC42, CWC22, PIK3C3, ZNF273, MRPL53, MSANTD3, CTDSPL2, TBP, TENM1, UCKL1, ORC4, RNF41, SCNM1, GIGYF1, MED28, TRUB2, ZFAND1, IMPDH2, LRRC59, SMC6, COX11, DAPK3, RPE, C15orf40, MFN2, CCDC124, CEP63, EXOSC4, ILKAP, CCT4, UTP23, TRMT2A, NME6, PTS, RETREG3, DPM1, PEX5, IL17RD, AIRIM, METTL5, ZNF100, YAE1, TRPM7, HTRA2, ARPC2, PLCG1, PIGF, SNX12, SMIM12, ADSS2, HCCS, LIG3, ING4, RRP1, EXOSC3, SMIM15, VPS53, CHFR, PRKRIP1, GEMIN8, MVB12A, TAOK2, CREB1, C1orf174, RAP2C, TIMM21, NAA40, ARK2C, SEH1L, UBE2D1, DCTN5, MRPL28, GEMIN2, NFKBIB, TMEM101, DDX10, SNRNP27, C12orf76, DNAJB14, EIF3H, GATD1, CLPP, PSMC1, ANKRD40, RSPRY1, UBE4B, GMCL1, CCT7, ACBD5, SEC11A, PTP4A3, ZFTRAF1, CEBPZ, TPP2, DHRS4L2, MED15, PXMP4, MPV17L, YES1, RAB4B, GRIPAP1, OGG1, SLC35A3, MYC, USF1, COMMD4, NHLRC2, BLVRA, MAX, TMEM123, AGO1, TRAPPC2, DUSP12, FLII, TFDP2, UBXN7, TRMT5, EPB41L5, COA5, PEX26, MRPL3, TSPAN12, PARP11, BROX, GUCD1, ABCF3, AKAP11, ZNF568, WDR18, MPLKIP, EGLN2, MKRN3, USP39, TMEM161B, RNF38, SENP5, SLC25A13, KATNA1, LLGL1, SMARCE1, CDK5, RABGAP1, CTIF, ARMCX6, EXOC4, SRR, CLPX, MRPS16, FKTN, COPG2, SMYD4, IAH1, RBM42, MEGF8, NIT2, NUP35, FLYWCH2, SMG9, TLK1, ELK1, RTL8A, CHM, POLR3K, POGLUT3, FAM32A, JMJD6, TAB1, SLC7A6OS, NUDT19, IGBP1, ANAPC10, SLC43A2, TOMM22, TMCC1, ALKBH2, ASTN2, LSM2, ST3GAL3, FN3KRP, WDR3, PHC1, MICAL1, MSI1, MRPL32, TMEM245, BOLA1, TMEM178B, ZBTB17, MEIS3, ATE1, VPS26A, SACS, COMMD8, CANT1, GLYR1, MED4, MOB1B, FTSJ3, RNASEH1, IK, SPRYD7, BACC1, POLR1A, SMNDC1, GTF2H3, UBE2A, THAP3, MITD1, WHAMM, RNF170, TATDN1, GPX7, SAFB, HINT3, ALKBH4, BRD7, NARF, FTSJ1, PANK4, BCL7A, RIC8B, RFTN2, ISG20L2, RPF1, CPSF2, KIN, CARD8, HIRA, SAR1A, SCO2, RAD17, RNF113A, WASHC1, TVP23B, RIOK2, TMED1, FXN, POLR2K, DGUOK, ARMH4, ANKRD39, SURF2, MEX3C, PHAX, KANSL3, SHMT2, COA3, OXLD1, NARS2, DVL1, TSLIG2, NABP2, RFNG, STX10, BRD8, PELP1, KLHL42, SNAPIN, GNPAT, MAPK8, INTS4, NF2, MRPL13, ACBD6, RANBP3, ZNF480, PDLIM7, MTPN, SCYL2, CDKAL1, TIMM44, VPS16, PRCC, HDHD5, LYAR, NOC2L, NIF3L1, ARMC6, PGAM1, MAP1LC3B2, PRR14, DYNC2LI1, LEPROTL1, RAD54L2, TSR1, RMDN1, FAM161A, ZNF493, TBC1D7, MIGA1, RBBP8, PRMT2, EHD1, CLUH, LRWD1, MTFMT, PDE12, S1PR2, MCPH1, BYSL, RPP38, VPS25, MRPS22, CUL4B, GFOD2, PBDC1, POLR2D, PCYT1A, ARHGEF2, SINHCAF, ICMT, CCDC127, MRPL36, SNCAIP, RCC1, TBPL1, PSMB4, FASTKD1, GTF2H2, MIDEAS, CPNE1, BID, THAP6, HSF1, SLC25A36, TRIM4, IFNAR2, TMEM184C, TYW5, COQ9, AKIP1, CASC3, ZNF248, NCBP2, SCO1, MRPS30, NDUFS1, MTRF1L, ZC3H6, PPP1R3B, OTUB1, PRDX4, TIMCC, PES1, RMDN3, ZNF593, TAGLN3, MOB3A, C12orf43, KLHL20, PCCB, PCED1A, RABL6, CSTF2T, PRKCZ, PTPN2, FBXW5, CCSER2
Column: 41598_2024_63592_MOESM13_ESM.xlsx-Table_S2-Unnamed_2

Genes (1294): LETM1, PCNP, RBM3, ZNF322, CYB5D2, TMEM9B, HMGB2, GPX3, NCLN, CAMTA1, PLAC8, SLC4A8, SPATS2, CD47, GNG5, OSTC, ERI3, PCNX4, AP2M1, MTFR1L, MCTS1, PHPT1, PDCL, TMEM256, FEM1C, METTL15, SHMT2, STMP1, CZIB, TMPO, CCDC47, GTF3C3, TNFRSF1A, NUP205, CILK1, ACTL6A, NAP1L4, EIF2S2, ASB3, ISCA1, VPS25, RBMX, SNCA, EPN1, RPS20, VMA21, B4GALT7, ZSWIM8, DHRS4L2, GPI, PCLAF, OARD1, CEP41, SQOR, MRPS10, GNE, ABCF2, KLHL8, SNRPD2, INIP, IPO7, GSTK1, TBC1D5, ATP5MF, TRMT13, TRIM14, SEC11C, DYNC1I2, AP5M1, DESI1, LSG1, SPCS3, DNAJC24, SLC30A7, C1orf54, MTMR12, HADHB, ZNF24, DCK, USB1, IARS2, MVB12A, DENR, APMAP, BNIP3L, SFXN1, ZHX3, DNAJC17, ITGB1, ANP32B, RNF146, FADS1, SNX27, FAM168A, TRAF7, PSMB7, CFDP1, TEX264, TMX2, RPP38, THAP5, MRPL34, ACTB, MILR1, GPN2, PPP3CA, MIGA1, LENG1, ACTR10, UNC50, NFIC, MTPN, IMPA1, BET1, GIMAP2, SGK3, ZNF738, HTATIP2, PLEKHA3, RAD23A, ELP6, ZNF524, ORC4, CLPP, ZMPSTE24, MRPL1, TRMT112, TNRC6A, PXK, ZMYM5, METTL23, SUCO, STX5, FAHD2A, TERF1, TRAM1, CYP20A1, NMRAL1, CCT7, SRD5A3, LYSET, EXTL2, RANGAP1, DLD, POLR1H, MTIF3, DNAAF2, TMEM192, ZBTB21, LYAR, COA4, HNRNPK, DGCR2, SAMM50, PXMP4, CBX5, MRFAP1, IFT27, PDHB, PHF6, NUBP2, ZHX1, DAPK3, FIS1, DDX1, ARL16, CDKN1B, PYGB, CBR1, TMEM160, ENSA, DPY19L4, ZNF528, MEST, SLC35B3, ACP1, CCPG1, TIMM44, OGFOD1, PIAS4, COPS4, TMEM255B, OLA1, OGFOD3, PIK3C3, SSR3, ATIC, HERC4, BTBD1, RANGRF, TPGS2, RAB4B, DCXR, FRA10AC1, FLYWCH2, WRAP73, BACC1, PYCR2, AGO3, HTRA2, DYNLL1, CCT8, C1orf52, CCNDBP1, PRDX5, EEF1AKMT2, IPO11, SDR39U1, VCF1, SHLD2, TIMM9, RBBP4, GTF2F2, DPY30, ETFB, DFFA, NDUFA11, GPS1, EIF3F, CLN5, SPTSSA, DESI2, GFM1, PHF5A, CKB, DCTN5, MVD, NPEPL1, USO1, PPM1G, MRPS18C, PDAP1, SYPL1, BRD3, MMADHC, RNF13, KIF18B, GTF2H2C, CHCHD2, PTGES2, DPY19L3, SF3B2, FAM131A, FAF2, MAZ, SMIM12, FKBP3, TRAPPC2, AATF, SF3B5, ZNF562, GHITM, AFMID, UROD, TMEM208, SPCS2, CHMP3, PKM, ZNF280D, AASDHPPT, ZFP90, CDK5, IRF2, DNPH1, SERBP1, MGME1, MEA1, TTPAL, C11orf58, YES1, CTNND1, LAMTOR1, NDUFA9, IFNAR1, CGRRF1, LRRC47, HAUS1, SIK2, TMEM259, CEP20, PSRC1, PTPN12, STRADB, ZBTB8A, GIGYF1, EIF3K, FLII, NELFA, SNRPG, GLT8D1, NAA10, APH1A, MALSU1, AGTRAP, VTI1B, THYN1, BST2, NFS1, ZNF865, HYI, INTS11, PKD1, LTAP1, RESF1, SUCLA2, SCRN2, DBP, CMC2, MOAP1, GPR137, RAB6A, PCYOX1, GDPD1, XRCC6, UQCR10, MRPL32, IMPACT, LARP7, VPS51, TAX1BP3, PRPSAP1, CRIPT, ZC3H7B, ALKBH4, NDUFS3, TECPR1, SNX7, SYF2, DCAF10, USP5, SSR2, LDLRAD4, COQ9, LMBR1L, TMT1A, NDUFAF6, CKS1B, RPS5, PIGX, PAIP2, RFC2, LY96, LSM12, MANF, CSF2RA, LDAF1, SLC39A6, DNAL1, SLC35A3, NDUFB9, WDR73, MRFAP1L1, PAFAH1B2, UBE2V2, SUCLG2, PON2, COXFA4, SYT11, PAIP1, SERINC3, LHPP, CHM, NMD3, ANAPC2, PIK3CB, RAB5IF, GSDMD, NME7, PDS5B, RBM17, NDRG2, WBP1L, PRKRIP1, MRPL13, ICA1L, COPS8, COX17, NUDT21, MXRA7, EIF3J, SERPINB1, MMUT, SPRYD7, TIMM10B, ZNF3, EMC6, ATP5PB, GUCD1, COA6, DCUN1D1, PCNA, MTHFD1, FIBP, NAIP, YEATS4, AEBP2, TMEM60, HSCB, TCEAL9, PRMT1, GSR, KDELR1, PARK7, CCDC90B, VAMP4, DGCR6L, HSPBP1, PLGRKT, RRAGC, SPOUT1, RBCK1, FAM111A, DNAJA3, UBE2K, ST13, HTATSF1, METTL2A, TMEM258, MTX1, NAA15, TIPARP, SMIM3, WDR45B, SIL1, ZNF780A, EIF3D, C19orf53, HECTD4, HSD17B12, ZMAT5, RWDD1, AFG3L2, RPS10, MOCS2, CLEC2B, PHB1, SNRPN, CLNS1A, SNRNP48, TMEM230, CNIH4, SCAI, EIF4E2, CUEDC2, POLR2M, PDCD10, CEP15, NMT2, CSTF3, RAD1, TCEAL8, RNASEH2A, NABP1, ALG3, ARV1, SEC13, PSMB9, DYM, KRABD4, PSMB1, CPQ, SUPT4H1, ANKRD46, NICOL1, DTD2, TMEM161B, RSRC1, TCEAL1, TCEAL3, RBM43, CEP63, SYNRG, DCAF12, HABP4, RNASEH2C, TRIQK, BCAP29, EPRS1, PRDX4, MEGF9, CMBL, PTEN, SF3A3, GSKIP, SORBS3, MPG, YIPF1, AP5Z1, GGPS1, C17orf75, KLF9, KIAA1143, PSMA7, IMPDH2, USP19, ATL3, NBN, NDUFS6, EFCAB14, TMEM248, ALKBH3, AP2B1, FBXO25, PRIM1, ARMC1, LRRC42, GNB4, PRKACB, VEZT, NTHL1, ADSS2, GRHPR, CEP104, CALCOCO2, PTCD1, STOML2, SLC25A51, CAMLG, CNP, MIDEAS, PRXL2C, SAR1B, KGD4, MRPL18, UBE2L3, SUPT20H, MAGOH, TMA7, ABRAXAS2, ALDH6A1, RPL24, COMMD8, EIF3E, MRPL15, NDUFV1, FARSB, YAF2, DRG1, NUP107, NAAA, PAXX, ACBD6, ERLEC1, SIVA1, THOC7, PCBD1, GNAQ, GGCT, RMDN3, POLR3GL, MAP3K13, ZNF226, UXT, MRPL43, UBE2V1, PDHA1, DDX19A, SNRPC, RAP1GDS1, GAMT, PEBP1, HSPA13, AIG1, MRPS6, SRP9, CSNK1G3, FSCN1, LRRC28, NAA40, RABL3, COA3, METTL2B, PSMC5, WNT5A, DIS3L, BMP7, POLR1A, RTRAF, ISOC2, PHYHD1, COPS5, KLHL24, TXN, AP3S1, B3GALNT1, ATP5PO, MRPL42, YIPF2, IFT38, ATOX1, LPAR5, RPRD1A, DHX33, UFSP2, NAT9, ISCA2, SNX17, THUMPD3, CMSS1, HMBS, ARPC4, PNPLA4, ARL2BP, FRG1, DDX39B, TAP1, SF3B3, TMED10, LAMP2, NDUFB10, SEC23A, ZCCHC17, ANAPC15, NCK1, ITPA, PEF1, CSTF2T, GON7, C12orf43, GFUS, FAM3C, TSLIG3A, ZNF146, NDUFB4, ZSWIM7, ATG3, TMEM134, SRPRB, SYMPK, DGUOK, DPM1, ABAT, NDUFAB1, GOSR1, ARPC5L, SCYL1, BFAR, THEMIS2, EMC4, RABGGTB, ACAT2, ABI2, NDUFA10, RPL23A, TPRA1, PAF1, SS18L2, CTSC, GID8, GADD45GIP1, PGGT1B, TALDO1, LRPPRC, HCFC1R1, UGT8, PRMT7, PSENEN, GPATCH11, MSRB1, HSD17B11, RAD21, GTF2H3, ZNF677, DECR1, H2AC6, MFF, TCTA, MED8, NDUFA13, HDHD2, FBXW2, RBM22, RUSC1, SUGT1, SRSF1, PTBP3, BIRC2, CMC1, GNPAT, NABP2, PCMT1, RIOK2, PARP9, POLK, GTF2F1, RUVBL2, ALG8, TNFSF12, SLC25A4, TOLLIP, CIAPIN1, RAB5C, APC, PDE12, ARPC5, RTCA, ATP5PF, GOLIM4, RAB2B, CIB1, SDE2, ZDHHC4, TXNL4B, MIMS2, WDR13, BOLA2B, SRGAP2C, AIMP2, SINHCAF, ECSIT, HMGCL, SNRNP27, CD302, PRPF39, AK3, GLYR1, TAF1D, EXOC4, RBBP5, ASMTL, SENP7, IDH3B, EIF5A2, NUCKS1, PSMD3, TMED4, FOXK1, HIF3A, PIN1, PSMC1, PDSS2, BLZF1, NUDT16, MTRES1, G3BP2, TBPL1, PRKAR1A, FH, ASXL1, PAFAH1B1, SLC35F1, EMC3, GINM1, RP9, PDPR, ALDH5A1, TATDN3, ABCD3, PDIA6, APOC2, FAM219B, FBXO22, ZNHIT3, PIK3C2A, CYBB, DDRGK1, RPS11, MRPS23, PABIR2, RER1, CCS, DENND6A, MRPL48, GPR82, AKAP17A, MRPL33, GCDH, CFAP68, GLOD4, HNRNPA1L2, SNX4, EXOSC7, SDF2, RBM18, ZNF793, PRDX2, PSMG3, MRPL39, EIF2B3, TMX1, PTRH2, TRMT10C, RMDN1, NUDT22, SCP2, MTHFD2, ATP6V0E2, PLPBP, FN3KRP, CNOT6L, NTPCR, MIX23, NSUN5, RABEPK, PPP1CB, DUSP23, TRIM5, MOB4, METTL21A, CHMP5, GEMIN6, G6PD, DDX10, LCMT1, MRPS28, ATPAF2, ENAH, EGLN2, RNF44, NAF1, TP53, PGM1, SACM1L, IFNLR1, AP4S1, C18orf21, GLG1, CLCN3, ZNF770, NELFCD, DRC9, CIRSR, RBBP7, RPUSD3, UIMC1, UCHL5, PRMT2, HAX1, ZBTB38, IDNK, NHSL1, LGALS3BP, ZNF785, PRPF31, UBLCP1, LAMTOR2, SLC30A5, SNRPB2, ATP5PD, AP2S1, FAM174C, NIPSNAP3A, SMIM15, NDUFB5, SEC11A, NUDT1, SSR4, BZW1, HSPA14, CCP110, CCDC117, USP48, PALD1, SYNJ2BP, DCTN6, PAICS, PDCD6IP, RFFL, SSB, NR2C2, DDI2, SYNC, NDUFA3, MYCBP, UQCRFS1, ADISSP, ERCC4, SDSL, LIMK1, AGPAT5, BPNT1, ELP5, DBT, NDUFAF7, CDC42, NEIL2, GIMAP1, BCKDHB, GNG4, NDUFAF3, RUVBL1, REEP3, CUTA, CBX3, COPS3, PRPSAP2, DNPEP, SYNGR1, EXOSC6, SERPINH1, TIMM13, SMAD2, BACE1, RNF170, GMNN, RECQL, PPARA, PSMD8, MRPS14, SNAPIN, FADS2, UBA2, ZNG1E, TSEN15, PCED1A, FAM3A, H2AZ2, CD46, IER3IP1, TMEM128, CPT1A, GPATCH2L, CNRIP1, TM7SF2, ING2, TIMM17B, GSK3B, CFAP298, MRPS2, ZYG11B, ERCC6L2, ARPP19, PBDC1, COPB2, PAPOLA, CCDC174, MPLKIP, TOMM20, ITGB3BP, PARP1, TMEM33, NSA2, FAM162A, NUDT9, PARP10, LSM7, USP1, BRD8, PTRHD1, PPP1R3B, SESN3, CCSER2, SCAMP4, GTF2H2, HACL2, ARL6IP6, GET3, POLRMT, TNPO1, NFKBIB, INO80E, PSMA2, PGLS, TAOK2, C9orf85, MRPL28, POLR3H, GPANK1, ZMAT2, APOL6, SCPEP1, ARL14EP, AIDA, DDB1, PRKCSH, PNMA2, CREBZF, MRPL9, EMC8, DNAJC4, RPL29, FARS2, WDR48, HNRNPH2, FEZ1, RDX, MRPL21, DENND6B, ASH2L, SMIM14, NARS1, MPV17L, EDF1, CSNK2A1, XTBD1, ATG12, VAMP7, XRCC1, ENDOG, PLAAT4, EMC2, EIPR1, SPATC1L, HSBP1, ACOX1, GYG1, NDUFS8, GEMIN8, EIF3H, MAP7D3, MRPS26, NXPE3, RAE1, GALM, POLR2L, C8orf76, ZNF814, GBE1, C3orf70, BROX, BBIP1, SNRPA, USP10, CARD16, SEC63, MMD, SUCLG1, RHOF, TMA16, MRPS25, SDHB, CPSF2, MRPS35, ANP32E, ZBTB44, TMEM167A, POP5, TMEM69, APRT, PGRMC2, CUTC, PPA2, POFUT1, TKT, TRAPPC1, NUTF2, TMEM141, PLEKHJ1, DHX30, PDHX, ACADM, LACTB2, EMC7, POLR2J, DAD1, TCEA1, UTP11, UBTF, TBC1D14, IFT25, RAB11B, TMEM50A, CARD8, MAX, CASP3, NDUFS4, CD2BP2, JAM2, SLC30A6, PANK3, HDHD5, DVL2, ANAPC11, PRAF2, C18orf32, MYSM1, FBXO45, OTUD1, LNPK, TNFRSF21, DNAJB9, CNOT9, CKAP2, XIAP, POLR2C, MAFK, CHPF2, RETREG2, MORF4L1, CHCHD6, RAD17, UTP3, CRBN, NTMT1, CLTB, AFG2A, MRTO4, MRPL27, NAA38, CCNG1, DDIT4, CEPT1, LIAS, MICU1, NME3, CTDNEP1, VPS28, GORASP2, ZNF32, RPAIN, MED28, LNPEP, ALDH3A2, TBCCD1, BTBD10, UFC1, NAXE, ACTN4, ZMYM4, AGO1, FXR1, IFI35, YWHAG, HBS1L, KDSR, UPRT, NOA1, COX18, EPM2AIP1, SKIC8, TRAPPC3, CD82, MRPL52, ZBED1, PTGR1, HSP90AA1, G6PC3, PDCD4, TSR2, SLC31A1, SUZ12, UTP23, ZNF791, SNRPB, EIF2S1, PSMB6, STAG2, AAAS, TFPT, GNPNAT1, NUB1, NUP43, SLC27A1, CKLF, VPS41, PEX26, TMEM70, PDCD6, CYTL1, KIF3A, ACO2, PSMA5, RPS17, SCNM1, SLC18B1, SURF2, ARFIP1, BLOC1S6, ZNHIT1, DDT, RTL8A, TBC1D16, MVB12B, DYNC2I1, NUDT19, CNOT11, RNF2, MTLN, BCL2L12, NDUFAF4, RHNO1, LMAN1, EIF1AX, CHRNB1, SUB1, MPC1, COQ5, LZIC, RBM42, C6orf47, TRMT10B, BOD1L1, UGGT1, ATP6V1A, PQBP1, GJC1, MRPS18B, ELP3, FCF1, PDCD5, NPM3, SIKE1, MRPL14, PSMD14, DHX40, M6PR, EXOSC8, FUBP1, PLOD3, SELENOS, RALA, CDC26, MRPL3, REEP5, METTL6, TNIP2, PSME2, MPC2, PEMT, UQCRC1, HMGN3, EIF4EBP1, SCD5, TSG101, CCL2, SP4, PPM1K, WDR83OS, CINP, SEC61B, CCM2, NXT1, AKIP1, PIK3IP1, DHRSX, MEAF6, TTC9C, IMMT, GPR37L1, TOMM7, CISD2, MTRFR, RSPRY1, DHRS4, TPD52, EIF4A1, PPCS, EIF3G, TSTD1, TCAIM, LSM14A, FAIM, RPL9, USP33, ECH1, LYRM4, NDUFS1, SLC35F6, SDF4, TXN2, AGPAT1, CCL3, PSMD6, ALKBH7, FKBP14, RNF113A, CC2D2A, YIF1A, NKAP, NDUFV3, SLC35A5, HINT2, SGCB, GTPBP10, SDF2L1, ZNF561, SLC7A6OS, EXT2, C8orf33, ARL2, KLF6, NFU1, WDR46, MPV17L2, WDR20, STYX, NELFE, NECAP2, NMRK1, DENND10, PLIN3, APOL2, CDIP1, MRPL49, GPKOW, RCN1, COA8, DMAC2L, NUP50, TRAPPC4, ARPC1A, PPFIBP1, C5orf24, CCSAP
Column: 41598_2024_63592_MOESM13_ESM.xlsx-Table_S2-Unnamed_5

Paper: PMC11144219 (part 1 of 2)
